Gene lists read by software from the paper's tables and supplementary files (Rummagene). Names were converted to human gene symbols, whatever the organism studied; row order is not kept.

Genes (5): CXCL10, TNF, CXCL9, IL6, IL10
Column: ijms-24-15319.nxml--Unnamed_0
Caption: same protocol. The cut-off values for the specific cytokines are presented in Appendix A (**Table A1**)  The cut-off values for the specific cytokines and chemokinesIL-1βIL-6IL-8IL-10IL-12p70TNFIFN-αIP-10MIG

Paper: PMC10607460
